Gene lists read by software from the paper's tables and supplementary files (Rummagene). Names were converted to human gene symbols, whatever the organism studied; row order is not kept.

Genes (4): C5, C3, KDR, VEGFA
Column: 41392_2020_Article_454.nxml--Targets
Caption: part of the innate immunity that serves as a first line of defense against microorganisms.10**8**  Potential therapeutic tools for modulating complement activation, VEGFA/VEGFR2 Pathway, HSP90 and HIF-1αC5aC5aRC3aC5VEGFR2VEGFHSP90HIF-1, VEGFHIF-1α

Paper: PMC7758411
